Paper: PMC4413644
Source: Rummagene, which extracts columns of genes from supplementary tables. Genes are given as human symbols even where the study used another organism, and not in the table's order.

Column: oncotarget-06-3147.pdf-8-Gene_name
Genes (9): GAPDH SOX2 ABCG2 ALDH1A1 KLF4 ABCC3 CD44 NEFL ABCC5
